Paper: PMC12344743
Source: Rummagene, which extracts columns of genes from supplementary tables. Genes are given as human symbols even where the study used another organism, and not in the table's order.

Column: v1.xml-Table_1-Coding_gene_s; v2.xml-Table_1-Coding_gene_s
Genes (11): CKB FABP3 IL33R LDHA LDHB MB MYBPC3 NPPA NPPB TNNI3 TNNT2

Column: v2.xml-Table_1-Cardiac_biomarker
Genes (10): CKM CKMT1A CKMT1B CKMT2 FABP3 LDHB LDHC MYBPC3 TNNI3 TNNT2
